Source: Rummagene, which extracts columns of genes from supplementary tables. Genes are given as human symbols even where the study used another organism, and not in the table's order.

Genes (60): ARFRP1, XKR6, MFAP3, CDH22, CORO6, CADM2, MAML3, MEI1, BPTF, RAD54L2, POLR3H, DCAF1, SNU13, RTN4RL1, DDX42, RMC1, NPC1, DCAF7, CLIP1, CCDC92, SWI5, LIME1, UQCC1, ARPP21, NSF, LIMD2, ACO2, MSRA, MLLT10, ZC3H7B, CD79B, SLC2A4RG, ZGPAT, KPNA2, TBC1D12, SSH2, NSRP1, EVI5, CORO1A, CRTC1, PINX1, DRD2, RTEL1, PSCA, TEF, LONRF2, DNM1, SRD5A3, PHF5A, EFCAB5, MAP3K3, TOB2, ANKRD13B, GH2, CPNE4, THEM6, SLC6A4, BLK, HELLS, SOX7
Column: medi-105-e47404-s001.xlsx-Table_S13-Unnamed_1; medi-105-e47404-s001.xlsx-Table_S13-Unnamed_10

Paper: PMC12885720
